Gene lists read by software from the paper's tables and supplementary files (Rummagene). Names were converted to human gene symbols, whatever the organism studied; row order is not kept.

Genes (10): ACAN, COL10A1, COL2A1, EBI3, GAPDH, MMP1, MMP13, MMP3, RUNX2, SOX9
Column: pone.0279584.s014.docx-0-Gene
Caption: The primer/probe pairs used in TaqMan Gene Expression Assays (Applied Biosystems) are shown in **S2 Table**  TaqMan gene expression assay (applied biosystems) primer/probe pairs for quantitative reverse transcription (RT-q) PCR.(DOCX)  Click here for additional data file

Paper: PMC9778607
